Source: Rummagene, which extracts columns of genes from supplementary tables. Genes are given as human symbols even where the study used another organism, and not in the table's order.

Genes (19): CCL2, CCL3, CCL4, CCL5, CSF2, CSF3, CXCL1, CXCL10, CXCL2, IL10, IL13, IL15, IL17A, IL2, IL4, IL5, IL6, IL7, IL9
Column: data_sheet_1.DOCX-0-Analyte; data_sheet_1.DOCX-1-Analyte
Caption: Click here for additional data file

Paper: PMC5996034
